Gene lists read by software from the paper's tables and supplementary files (Rummagene). Names were converted to human gene symbols, whatever the organism studied; row order is not kept.

Genes (15): ARX, CNGA3, CSMD3, CUL1, GLRA1, GNAO1, GRM3, HGFAC, NR1H3, RGS3, SKP1, SSTR5, TACR1, TRPM3, TTBK1
Column: main.nxml-Table_3-Homolog

Paper: PMC11547966
